Gene lists read by software from the paper's tables and supplementary files (Rummagene). Names were converted to human gene symbols, whatever the organism studied; row order is not kept.

Genes (57): CHEK2 BLM CHEK1 BRCA1 BRIP1 BUB1 PALB2 USP1 XRCC2 TIPIN ESPL1 BARD1 POLH FANCE RAD51C UBE2T RAD54L MSH6 FANCI BRCA2 FANCC PTTG1 TK1 BUB1B TIMELESS POLQ MDC1 NEIL3 EXO1 TOPBP1 LIG1 FEN1 DNA2 RAD18 RAD1 FANCB FANCA BUB3 CLSPN POLE CDH1 PARP2 RAD51 FANCG FBXO5 RRM1 PRKDC HLTF FANCD2 MSH2 MAD2L1 RNF168 XRCC5 RNASEH1 PARPBP RRM2 PCNA
Column: zcae015.nxml-Table_1-Group_5_genes

Genes (28): TIPIN RRM1 RRM2 PARP1 RAD50 RAD9A XRCC2 TOP3A PRKDC BARD1 RAD51C BLM USP7 MDC1 LIG4 HUS1 RAD17 XRCC6 ERCC2 PNKP MAD2L2 MRE11 RAD51D LIG3 RNF168 ATM FANCA NBN
Column: zcae015.nxml-Table_2-Genes

Genes (5): CS NR1H2 GNE HR FUS
Column: zcae015.nxml-Table_2-DDR_pathway_s

Genes (16): KIF2C PBK DMRT1 CEP55 ATAD2 KNL1 TTK DCAF12 CNOT9 ACTL8 ZNF165 PRAME KIF20B OIP5 NUF2 KDM5B
Column: zcae015.nxml-Table_3-Group_1_genes

Paper: PMC11000323
